Paper: PMC11085427
Source: Rummagene, which extracts columns of genes from supplementary tables. Genes are given as human symbols even where the study used another organism, and not in the table's order.

Column: nutrients-16-01362.nxml-Table_3-Gene
Genes (20): ALDH2 APOE CAPZA1 CYP11B2 GNA13 IL6 IRF5 LDLR LPL LSP1 MKNK1 MMP3 MTHFR MYO6 NCR3 PPARG SARM1 TCF20 TCF7L2 TNF
